Paper: PMC11754605 (part 2 of 3)
Gene lists read by software from the paper's tables and supplementary files (Rummagene). Names were converted to human gene symbols, whatever the organism studied; row order is not kept.

Column: 41467_2025_56327_MOESM3_ESM.xlsx-R157S_vs_MSX1-Gene_id; 41467_2025_56327_MOESM3_ESM.xlsx-R157S_vs_MSX1-Gene_name
Genes (147): SPON2, FBXL16, RGS17, EHF, TMEM156, POC1B-GALNT4, ZNF675, ESM1, LRRC40, MASP1, ADAMTS14, LRP5, IL33, PODNL1, SIX5, LTBP4, AQP3, VIT, CEP290, SNED1, SOD3, KBTBD8, NUDT4B, CDC42EP5, HTRA3, FAIM2, DACT3, AQP1, AJM1, ADAMTS13, TWF1, SERPINB7, SLC67A1, COL1A1, ACE, NLGN3, C12orf56, ADAMTS10, THBS4, PRRT1, SGO2, SORCS2, RXFP1, MUC13, C2, TUBB2B, ELN, ANK1, SVIP, SULF2, SLC43A2, BRCA2, SSC5D, SAMD9, INPP5D, ASPM, PCDHGC4, COL3A1, LMOD1, NR4A1, SCN4B, MFAP4, TENM2, STEAP1, NGFR, NKAIN3, C1QL1, RGPD4, MMP3, EGR1, PARP15, TSPAN11, CASTOR1, CENPE, ENKD1, HIC1, DOK1, SHISA9, PTPRD, C4B, PRRT3, CMKLR1, ALDH3A1, CCDC74A, SLC45A1, TNXB, PODN, TMEM130, HHLA1, MAP6D1, JDP2, SNX16, TFPI2, PYCR1, CYSLTR1, GALNT16, C3, SIM2, COL5A1, ASDURF, SLC25A45, COL26A1, PTGIS, CASR, VTN, SNCA, PALM, ADGRL4, ADAMTS15, EPHB6, EBF4, GDF5, KIF20B, RGMA, SDK1, KIF26B, CEBPD, FOXN2, NFE2, EVI2A, SCN2B, FSD1L, CHIC1, PCYT1B, SULT1A3, MUC5AC, RICTOR, SEMA3E, RIMBP3B, RAB7B, CD74, DEPTOR, OLFM2, SCN11A, IL13RA2, ADAMTS19, VSIR, ZBTB41, POLR3G, OLFML2A, XPNPEP2, EPHB3, LACC1, MCTP1, PTPN22, TRPA1, ZNF628

Column: 41467_2025_56327_MOESM3_ESM.xlsx-R157K_vs_MSX1-Gene_id
Genes (2480): HMMR, PSME4, FAP, TFPT, C19orf53, SAMD9, DPM3, TMC6, NME1-NME2, SHANK3, AEBP1, MICU3, PFDN6, GRIN3B, FKBPL, TIMM17B, NDUFAF8, PTAR1, ADAMTSL4, MIGA2, HDAC11, COL5A1, MRPL51, SNRPC, ERBIN, CXXC1, CDK11A, ZDHHC2, NDUFV1, METTL25B, PIAS4, ZNF253, ADA, PKD1, SHISA9, EVI5L, KDM4B, RFX1, CEP170B, S100A2, BST2, CAPN15, SYCE1L, RPL38, FAM167B, COPS2, CORO1B, NME3, SPPL2B, ADAMTS10, AXIN1, PWWP2B, NF1, CENPS-CORT, WDR97, RPL23A, PTRH1, FBL, BCKDHA, B3GAT3, CARD19, PUS7L, ATP5MF, BSG, USP1, LYPLA1, MAFF, DAPK3, RAB27B, GTF2F1, MAP1S, ZNF775, CCDC28B, NR0B1, NCBP2AS2, STIL, LTB4R2, ZNF467, C1QTNF5, C15orf61, EEF2, MIS18BP1, FBF1, CCSER2, TOPBP1, SMDT1, GLIS1, HECTD2, H2AC20, RPL36AL, CUEDC2, MEA1, MYH15, RRP7A, SUN2, VLDLR, TRPM4, TBCB, CEBPB, FAM89B, SLC25A22, JTB, LSM4, LYNX1, RING1, IL1B, EML3, PEX16, VPS37D, TARBP2, MOSPD3, STMN3, EBF4, SLC25A36, COL5A3, RPS20, ARL6IP4, DNAL4, FAM131A, MTMR7, C1orf159, HDGF, SOS1, INF2, ANKRD39, BCL7C, AGPAT2, HDGFL2, TTK, CDK17, SYNPO, WIZ, LMTK3, TST, AK1, ZBTB17, ZNF707, RAPGEF6, KCTD4, DNAJC4, MAP4K3, CEBPA, NOP53, TMEM106B, RPLP1, PLCH2, KIFC3, FBLN2, MRPL11, NHLRC4, SDF2L1, CARD16, NAA38, SMARCAD1, RRAD, LRRC40, SECTM1, LIMD2, BIVM-ERCC5, PYCR1, ZMYND19, ENPP4, SERPINB7, CDKN1C, FAM50B, C8orf82, PGF, COX7C, GPATCH3, PALD1, KPTN, CCDC102A, EGLN2, TMUB1, FADD, POLR2L, DDAH2, TRAF2, CASR, RGS14, DDIAS, STAG2, RNF215, PSMB10, FAM111B, CC2D1A, IBA57, ZNF513, NEDD1, SH3GLB2, RND2, MAFK, HOMER3, IL32, RESF1, MRPL23, USP53, MRGPRF, LIG4, RANGRF, CLPP, RAI1, RILPL2, POLQ, MAGED4B, SPTBN2, JUNB, NUP58, CARD10, CHMP6, C1QL1, KIAA1755, RASL10B, KNTC1, UBE2S, LFNG, ISG20, FKRP, GABRA2, IFI27L2, LACC1, DPCD, JDP2, MDP1, SLC2A6, RABAC1, SSNA1, HDAC7, THOC2, ACE, C19orf33, COL9A2, INKA1, SFT2D3, PKN3, ADCK5, EFNB3, OTUD6B, MRPS34, ZNF205, KCNG1, RABL6, AMDHD2, COL4A2, NDUFA1, ZNHIT2, CCDC82, USP12, MRPL53, SPEG, BLOC1S4, RPL37, CAPG, PRRT2, CYTH2, MAGEL2, TLNRD1, RTKN2, MROH6, PPP1R9B, NDUFS8, RELL2, EMC9, PPL, NR1H3, ZGRF1, SLC75A1, ME2, TMEM191C, TRHDE, SMC6, GRIP2, TWIST1, RPS17, APBB1, RPL28, HMG20B, ACADS, STUB1, PPP2R3A, NDUFS6, HDDC3, KRT19, UBL5, SPOUT1, UBR3, TGFB1I1, LGALS1, CYBA, MMP3, RPL36A-HNRNPH2, CIC, ZNF524, TEN1, TNFRSF14, BACH1, EMC6, CCDC167, HS6ST1, FRMD8, NPTX2, LOC114841035, PHLDA2, PIK3CB, FLRT3, BATF3, IL7R, GPKOW, SPDYE2, MEX3D, ELOVL2, DMTN, CHRD, TBL3, TELO2, NIPBL, PPP1R37, NAPRT, ZNF138, TRADD, OPRL1, FSD1L, ADM, KITLG, LRPAP1, TBC1D10B, WHRN, SLC25A6, ZNF865, ESPNL, GGN, MEGF6, SIRT6, SMAD6, MPST, STEAP2, NAA10, RBCK1, LTBP3, DENND6B, TNIP2, NT5C1B, FAR1, VMAC, IPO11, CEBPD, SOS2, TLR1, NKAIN3, MSI1, POLR1H, CKB, GLS, LGALS3, TIMM13, CSE1L, SCRIB, LRRC4B, ADGRB2, ALDH4A1, MRPL4, H4C5, FMC1, NOL12, PYM1, KIF26A, COX7A2, ROMO1, DOHH, GFER, ELOB, ASMTL, C7orf25, EDEM3, LRWD1, CDC42EP1, TNFRSF6B, CTBP1, GHDC, ZNF579, UQCC3, RAMP1, EN1, GSDMD, SSC5D, CEP135, NCK2, PFDN5, RPS15A, UQCC5, PDAP1, DTYMK, ERAP2, ZBTB48, DUSP23, ADAMTS6, PUSL1, NTMT1, TMEM198, INSYN1, CDC37, OSBPL5, ENDOG, COL6A1, PIDD1, CACNA2D1, LMNA, PSMG4, COL3A1, CENPW, TSPAN15, ARMC5, GCDH, COX4I1, DDIT3, TAMALIN, RXFP1, JPH2, NAB2, TMEM204, VASN, ROM1, SLC67A1, COQ8B, CDC27, ADIRF, LOC112694756, ACD, OLFM2, ESCO1, BANF1, KCNAB1, AGL, NDUFS7, ANTKMT, SEMA6D, SOD3, PSMB6, RPLP2, CEP290, HSD17B8, LIN37, SOX8, EGFL7, ARL9, NELFA, HHIPL1, ADH1B, NDUFB4, RPL36, GCC2, CTU1, COX5B, INO80C, FAM76B, NCBP1, HR, SMC5, MZT2A, TMEM160, ATOH8, TRIM36, DECR2, TMEM208, PYCR3, GCAT, COPS9, VPS9D1, KIAA0408, ZNF708, PLEC, OPLAH, FRS2, TLE2, CIAO2B, NUTM2B, HELZ2, TSR3, EPS8L1, SNAPC2, RCN3, CST3, DCTN3, TRAPPC8, SLC27A5, CRELD1, CENPC, BLOC1S1, ZSCAN18, CHIC1, TMEM209, TRAPPC6B, EDF1, ATAD5, PCSK9, CFAP119, IFITM1, MUC1, MAP3K1, TMEM102, TOR2A, PDLIM4, P2RX6, PC, NPM3, ARVCF, LIN9, TMED5, PTP4A1, ZNF680, NT5C, GALK1, PIK3C2A, CHMP2A, MED14, ESF1, KIF21A, R3HDM4, PLEKHA4, HTRA3, MKNK2, TUBB3, G2E3, YOD1, GPC2, STX10, ADAM33, SOCS1, FAM91A1, ACAP3, KIF7, ARPP19, NDUFA7, LCAT, SLC10A7, ZNF771, NOSTRIN, SPATC1L, CLASRP, GALNT3, ATP5MC2, GDF1, TAF2, SMCO4, EGFL8, PROSER1, NDUFA13, NYAP1, CGREF1, FUZ, SULT1B1, ZC3H7B, RIMBP3, ASDURF, ZGLP1, BMP2K, DLL1, RHBDD3, EIF3K, SF3B5, CIP2A, ABHD16B, REL, SGO1, ISLR, PQBP1, RNF126, JUND, ECH1, H1-2, NDUFB2, PMF1, NRG1, NIBAN2, CRABP2, FOXD1, TMSB10, RIPOR3, MT2A, ABCA6, EMILIN1, ECHDC3, PPIB, EPN1, NAT14, ATP6V1F, ZNF784, PSME1, TMED1, ESM1, TMEM276, ZNF500, NUP155, FOXF2, KLF2, FAAH, FYB1, POC1B, OLFML2A, CXCR6, GPR162, ARID5A, DMAC1, IGSF8, FZD9, PPP4C, RBPJ, PCMTD1, HEXIM2, IL11RA, WNT7B, RALGPS2, RPS14, MXD3, TRIM47, ABCB9, MIPOL1, C12orf56, SHLD2, BOLA1, POLR2I, RTL9, IRF2BP1, BTBD8, AIP, EVA1B, ETHE1, ARHGAP5, GNG4, ARL16, IRF7, RAD54B, CIAO3, STON1-GTF2A1L, PRKAR1B, TUSC1, RPS27A, CCDC74A, ZNF703, SOX12, ALDH3A1, WDHD1, NDUFB8, ALDH2, H2AC25, RCCD1, SH3GL1, HMOX2, DACT3, MYO16, COX6C, SULT1A3, GAS6, GSAP, USP44, RNASET2, PFKL, HSD17B10, PKIG, RCOR2, COXFA4, RUFY2, RELN, RBM42, IER5, ABI3, RPS2, KPNA4, LIAT1, GPSM1, RPL34, ZNF850, C1orf122, RIMOC1, NAALADL1, ZNF787, MRPS21, ZNF696, EXOC3L1, CCP110, KRI1, COMMD4, DIAPH2, PARPBP, PPP2R3B, ISG15, RELB, ERH, PSMB3, ETFB, HPS3, CXCL2, PAK4, SCN2B, SLC33A2, U2AF1L4, BBC3, PCSK1N, SLC27A3, COMMD6, APC2, FAAP20, NME2, ACTR1B, BTAF1, TMED9, TMEM141, SNRPB, TONSL, FNDC10, CCDC57, EFHD2, VPS54, BAD, GPC1, UHMK1, PARP10, H2AC7, KRT7, CCDC126, CASKIN2, VPS51, BCAR1, ERCC6L, SYNJ1, MAP3K10, IL12RB1, FBXO43, PRMT1, YDJC, RBL1, RPL26L1, MED11, RPS10-NUDT3, COX14, NUDT22, RB1, RADIL, ISYNA1, TGIF2-RAB5IF, FARSA, FBRS, ABCE1, WDR83OS, KIF26B, CCDC18, NKX6-1, EOGT, NICOL1, C11orf98, RIN1, PKP3, RPL41, DUS4L-BCAP29, POLRMT, PGM2L1, TPGS1, ZNF428, SP140, CCDC188, PLCD1, TNRC18, CACNB1, TMEM258, UQCR11, BEST3, ZNF512B, GPR180, NDUFB10, TSPAN9, ARHGEF40, TAGLN, JOSD2, MYL5, FCGRT, PLAAT4, SEC16B, ZNF681, RRS1, TECPR1, PLEKHO1, GCHFR, SAPCD2, ZACN, ZDHHC21, C2orf81, MIDN, HLTF, PPP1R3G, RPS5, RPL13, KBTBD2, CRIP2, CACTIN, ISOC2, TNK2, RLF, PNPLA6, VWA1, GAMT, R3HCC1, TIMM10, PTBP3, ZMAT5, UFSP1, FGD6, KCNAB2, CPLANE2, TBC1D19, KLHDC7B, IFITM2, GSTZ1, LRFN4, KTN1, AHCTF1, TEAD4, NCLN, TRIP6, AGAP3, PER1, NDUFB1, TNK1, UBA52, ST3GAL2, CHID1, IGFBP2, RIF1, JUN, TMEM129, PNPT1, ANKRD36B, IFI35, CCDC106, OAZ1, RBBP8, FAM241B, POPDC3, UBTD1, KISS1, SMIM26, CHST2, UXT, DPYSL4, RHOT2, RAB7B, BLVRB, SEC61G, CCHCR1, PRAF2, CAPN10, LYST, APLP1, MYL6B, ZNF595, SLC25A45, ZC3H12C, CUL5, SNRPF, HSPA1B, TLR3, TBK1, WNK3, DUS3L, PEX6, GGT7, GJD3, BACC1, SLC25A1, TUG1, NCKAP1, DND1, BOLA2B, AP2S1, MSRB2, CXCL3, ITPKB, FBXW9, LRRC56, TCIRG1, ADGRL4, ZNF71, USP37, TBC1D10A, WDR18, PKMYT1, XPO1, MTHFS, SAC3D1, ZNF324, KCNF1, CENPX, UBXN11, TRIM33, ICAM3, WDR13, FCHO2, TEDC1, INO80E, SMARCD3, CNTN6, CD7, MRPL27, LRRC73, MZT2B, NEIL3, NECAB1, ATP5F1D, PLTP, DNLZ, SH2B2, CENPF, IL34, PEX10, IER2, TMA7, KCNAB3, RAB3IL1, TM7SF2, MBOAT2, PYROXD2, ATP5IF1, TMEM250, ZNF654, ZNF316, NAGS, IQGAP2, COX17, MYL6, WHR1, GUK1, VPS28, NFAT5, ARFGEF1, PBXIP1, ELOF1, PNMA8B, CCDC24, MITF, HEXD, MAP7D1, DNAJC25-GNG10, EDNRA, NCEH1, CCDC159, BAHCC1, MRPS26, UQCRQ, PAM16, DMPK, ZNF593, RTTN, PKN1, ZNF219, VPS13A, MRPL55, BMPR1B, MICALL2, MMP24OS, NPHP3, GPRIN1, DTD1, SLC4A3, ATAD3B, CREB3L1, THEM6, MRM1, XPO4, NXN, PDZD7, ZNF148, EIF6, ZNF107, ITGA6, ATE1, BCAT2, SNX16, GLI4, IMPA2, CDC42EP2, SAMD1, CAVIN1, REEP2, SPIRE2, ZNF678, AHDC1, CORO1A, NAT9, DCLRE1A, ADAMTS7, FOXD2, CCK, PTP4A3, NDUFB7, CAMK2N2, KMT2E, SPTSSB, DGCR6L, XKR6, PRPF40A, PALM3, JAK2, NR2F1, TGM1, SNRNP70, HHLA1, ADAP1, RXRA, SLX9, LARP4, CBX2, ZNF273, MRPL33, TWF1, PEX39, RPL29, DBF4, TMEM119, CENPE, LIME1, ITGB4, KIF11, IRX3, KIF18A, TMCC3, ITGA2, C1GALT1, IGFBP4, CAPS, MYDGF, RAB26, SELENOO, WDR24, RITA1, AFTPH, KBTBD8, IL33, COL8A2, NR2F6, WWP1, GPX1, PRADC1, ALKBH7, ATP5MK, P3H4, METTL26, IFI27, ID3, SASS6, ZFYVE28, SLC9A3, APOE, ZBTB7A, CST6, TMEM156, CA11, TMEM101, DMXL1, ZNF358, PPP1R14A, STEAP1, RPL12, RNF2, ABCC6, ZNF100, LOC728392, RELT, TK1, DMKN, PLEKHG3, FUOM, NCAPH2, MBLAC1, CKAP2L, PLEKHH3, BIN1, SART1, TXNRD2, IDE, SYNGR3, STK11IP, PODN, SBNO2, PHPT1, RPS3, TRPM7, ZNF493, P3H3, NOSIP, SLC4A4, ULK1, TRPA1, OST4, STC1, MED26, HDAC10, FLT3LG, CDC42EP5, RGPD3, RASA4, RPS6KA6, TMEM212, SPON2, FAM169A, C11orf96, ATP11B, ZNF638, RICTOR, APBA3, MID1IP1, GUF1, ELL2, CTIF, PGLS, ZNF653, ASPNAT, ZNF451, LENG9, PSORS1C1, KRTCAP2, TMED6, RNF208, FKBP2, RAB4B, NNMT, RPL27, MPHOSPH9, JMJD1C, ZNF518A, TMEM47, YJU2, ATP13A3, ST6GALNAC6, FLYWCH1, ZC3H3, RABEP2, RFX7, CD2AP, KRABD3, ZNF292, GPRC5C, UNC93B1, NHERF2, S100A13, N4BP3, SAT2, TSPOAP1, ATP5MC1, NEDD4, TAB3, PHLDB3, FKBP8, FAM20C, MICOS13, DYNC2I2, TRAPPC5, ENDOV, DMC1, FAM110A, TSEN34, KIFC2, LDHD, CIB1, RTL8C, LRP3, RFXANK, B4GALT7, SUPT5H, RPH3AL, SLC2A4RG, ANKHD1-EIF4EBP3, CCDC124, QTRT1, HIPK3, SLF1, GDPD5, CSGALNACT2, SSBP4, TPTEP2-CSNK1E, FDXR, ICAM5, DOK1, LY6K, ZEB1, RPS19BP1, IFT43, NCKAP5L, MVP, B9D2, GOLGA4, METRNL, ZNF569, KLF16, ZNF770, FEM1A, RB1CC1, SORBS3, SLC39A7, DVL1, ZNF257, ZNF92, COL1A2, GPER1, SLC39A4, SKIL, MAP4K5, TMSB4X, RC3H2, PITPNM1, PTPRS, RNASEH2C, NPIPA5, NIPAL2, TMEM205, B9D1, HSPA6, SULT1A4, SIPA1, SNX8, MVD, FLYWCH2, RPS18, GUCA1A, MEIS3, REPIN1, H2AJ, DNAJC17, ERF, WDR90, RASA2, FOXN2, POLK, FDX2, FANCM, FGFBP3, RPS12, TMEM115, TMEM240, CENPM, RPS25, GPR155, PCDHB2, GABRE, CCDC14, CHCHD6, SYP, CROCC, MCRIP2, GK, TOP2A, CHRNB1, EHBP1L1, HSD11B1L, RNASEK, GAA, MRPL41, GTPBP6, RPL35A, PLEKHG4, PANO1, GADD45B, PGAP3, SKIC3, IFI6, RPL39, MGAT1, CCDC15, EIF3CL, LAMTOR2, ENGASE, CCR10, SELENOW, CCDC68, NUDT16L1, CCNT2, RIMBP3B, KRT16, PMVK, COX6A1, LRRN4CL, RPS13, FLT4, FAAP100, FCSK, VAMP5, PPP1R26, PHTF2, FRAT1, MGMT, MSC, KIAA0040, MIIP, ZNF730, HSPA12B, RBM14-RBM4, NFATC4, BCL3, ATP2A3, NFE2, NETO2, TRAPPC2B, HYPK, DENND1B, COX8A, MTSS2, MVB12A, CYP3A5, PAPOLG, ZBTB7B, SEMA3B, FERMT2, BORCS6, LIFR, NR4A1, IGFL4, TFAP4, SRA1, FANCB, PHEX, ATP5F1E, VGF, MELTF, TIMM44, A1BG, SPINDOC, ARID2, ESRRA, CEP131, PCYT2, REX1BD, CTXN1, SYNGR1, PLEKHF1, BOP1, TCP11, SEZ6L2, GNA11, ABCA13, TAB2, PLEKHJ1, GALNT16, NPAT, D2HGDH, PPP1R12C, EVI2A, LRP5, TEDC2, IRF3, NHP2, MMAB, SYT14, STAM, DMXL2, ECT2, PRRT1, SLX1B, ARHGEF1, MRPS12, KIAA0586, SPSB2, MXD4, PSENEN, ZNF85, KCNJ12, TCF3, YPEL3, PRR5, PRLR, LRRC8C, LYPLA2, NDUFB9, MCRIP1, SH2B1, NFKBIB, YIPF2, NPAS1, TSPO, ARFGAP1, ALYREF, ACBD4, RASA4B, PACSIN3, MORN1, ALDH3B1, PPP1R3F, USP34, NACC1, MAGED4, IFT140, EML2, SSC4D, BLM, ABCD1, NUDT18, PTGS2, CD247, COPE, FBXL19, RPUSD1, ZNF598, DCBLD2, PPFIA3, NAV3, FBXL15, AQP3, NUCB1, PSD, RPL39L, NPDC1, GDF15, HOOK2, IL31RA, OBSL1, SHF, ZGPAT, C18orf54, EEF1A2, JMJD4, SUZ12, ACOD1, H2BC12, PIM3, RNF181, PCDH9, GDF5, YIF1B, FAM174C, HSPBP1, ROCK2, SLC45A1, APPL1, NUBP2, CITED4, DOCK11, SLC12A2, SUCO, UBXN6, IER5L, MIB2, RPL22L1, FAM43A, BRD10, CHD9, TRPT1, ZNF688, ANKRD24, IL4I1, PIK3CA, SOX4, MRPL24, TM4SF18, HLA-C, SIGIRR, CASP8AP2, KCTD17, STK26, TUT7, PLEKHG5, LGALS3BP, CATSPER1, ZNF837, DCPH1, ZNF414, PRR12, IFNAR2-IL10RB, SAMD9L, BMP1, AP4M1, CMTR2, GALNT18, PNKP, EMC10, CKAP2, PMM1, USP25, GNB1L, IL1R1, PFDN2, ZNRD2, ITGA7, TENT4B, KIF5B, DGKQ, SPHK1, BAX, MLYCD, PHF20L1, FAM43B, POLD1, RPS27, SHFL, SEPTIN5, S100A11, SORCS2, INTS1, CERCAM, ZNF91, GNG5, SCRN2, ZNF576, CCN5, CPSF1, GAR1, PODNL1, KAZALD1, NEK10, RMI1, SEC24A, SGO2, PPP1R16A, UBALD1, RHPN1, RPL35, RPL30, GDF10, MRPL52, SNPH, ASPHD1, THAP7, HSPE1-MOB4, AQP1, CCDC9, ZNF280D, GAB1, ARHGEF18, TUBB2A, ZBTB12, SEM1, FABP3, CTDP1, LRFN1, LIN54, RPS19, TNNT1, PPM1N, CEND1, BRAT1, DNAAF3, MMP16, TSC22D4, ARL5B, HSPA1A, ELL, MAMDC4, RPS6KA4, CHST12, RPL27A, TMEM132A, POLR2F, RASA1, CD74, S100A4, EXOSC4, NCOR2, C1orf54, HIC1, IRX5, KATNAL1, LMNB2, NUP153, VASH1, CADM4, ERP29, NEMP1, ARRDC1, SLC25A40, MAPK8IP1, ECSIT, ME1, ARL4D, GPR153, TSLIG3C, DNA2, CNTF, FSCN1, E4F1, PTPRN2, UBA6, HLA-F, TBX2, RBAK, PTPN12, MET, PALB2, PIP5K1C, B3GALT4, PEX14, FAM135A, TNXB, ZNF254, RPL8, RPL31, DDI2, FES, PTRHD1, KNDC1, PUF60, ARL2, NUMBL, SNTA1, RPL10, COL7A1, STK11, MSX1, TRAPPC2L, PRRT3, PEX11G, AP5Z1, CHLSN, COL6A2, PIN1, SNRPG, COMMD5, DOCK10, CHM, ANKS3, TAOK1, HIGD2A, MMP17, FKBP10, FBXL8, ANLN, DDA1, ATR, NAGPA, GIGYF1, RUVBL2, CSNK1G3, BCAM, ASAH2, NELFE, ECI1, A4GALT, SDHAF4, ZC3H12A, GPATCH11, ZNF628, IKBKG, TPM2, NGFR, CPZ, NDUFB3, ASPM, RAB11FIP3, RPS9, OR6C74, INAFM1, RRAS, PSMA7, RUSF1, P4HTM, PDRG1, GET3, ATOX1, TMC7, RPL23, ABHD8, SPINT1, NMB, SLC25A24, HES4, CBARP, NDUFA2, CD248, CPXM1, TTYH3, MOSPD2, ABHD17A, CDT1, AAMP, SLC43A2, FAU, SBF1, METTL27, PHLDA3, TRIM41, PPAN-P2RY11, GIPC1, C18orf32, HEATR5B, POLR3G, SLC4A7, SCAF1, CCDC51, KMT5C, LTBP4, RASSF8, TMEM134, TCN2, FOXO4, PLS1, MRPL28, PPDPF, EXOSC5, SACK1H, TRIB1, SDCBP2, REV3L, TMTC3, EFR3A, VSIR, SELENOM, RPL18A, USE1, SKA3, RPS15, RTN2, CCDC61, CHCHD2, CUTA, BRSK1, TGFBR3L, HSPG2, IDUA, ATP11C, GPX4, CLIP2, ITPA, RAB24, SEC61B, DUSP8, EPS8L2, CCS, INO80B, NPIPA8, NSUN5, CFAP410, TMEM276-ZFTRAF1, OGFOD2, UQCR10, RPS11, DNAJB2, CBX7, HRAS, SDHAF1, CLIC3, WBP1, ADAT3, XRN1, STRN, HIRIP3, RPL37A, FAM3A, ATRX, FBXO44, SSH3, THAP6, TRMT61A, NTN1, COL1A1, FAM131C, C4B, PHRF1, KIF20B, SMIM11, ARK2C, DENND4A, CD274, CNPY4, RFNG, SIRT7, FTL, OSGIN1, TOMM7, HCN2, CRTC1, PICK1, MRPL36, TUBB2B, GAS2, H4C14, NECTIN2, CFAP184, AAMDC, TWIST2, KIF17, TRIM7, KANSL1L, IL6ST, PKIA, DES, EHF, SCARF2, TSNARE1, USP33, MED13, PCOLCE, CCDC12, LAGE3, SNRPD2, RPP21, ZNF675, SCO2, PGGHG, CDKN2C, HDX, PSMC3, MESP1, TUT1, SDSL, PIH1D1, BORCS8, ITM2C, SPHK2, DRAP1, TIMM29, HCFC1R1, ZNF263, EPHB6, ZNF480, TIGD5, PPP1R14B, HAS2, MLLT10, MAP6D1, SLC15A3, RGS17, ALDH16A1, NEIL1, NBEAL1, ARRDC4, RRP9, PUS1, CCDC22, MARCHF9, RGPD4, PLGLB2, COBLL1, LMBRD2, FBXL16, LSM10, METRN, ENO3, ZNF644, SCAND1, SH3BP5L, PMF1-BGLAP, PALM, NUPR1, CPNE3, PKN2, ZFPM1, CYS1, RPP25L, EIF3G, RPS28, ASPSCR1, EIF4EBP1, MMP28, DBP, COL13A1, NFKBIL1, FBRSL1, OGFR, TMEM186, ZNHIT1, ZSWIM9, UQCC4, COL16A1, MT1X, GADD45GIP1, VILL, GATD3, CD320, PSMG3, C5orf34, MUC13, MRPL14, TMEM259, CNOT6, DDT, C2, SLC26A1, LSM7, TPPP3, MXRA8, MAP3K11, AKAP9, SNRNP25, NDUFA11, DEDD2, CAPN1, DNPH1, ZNF213, RPL13A, PTGER1, NFATC3, GXYLT1, NFKB2, POLR2J, ZNF43, GAS2L1, FBXO46, RPP25, VTN, STARD10, NOG, PRKCSH, CLU, RRBP1, SIRT1, B4GALNT4, NAGLU, CIRBP, C1QTNF1, POLD4, C16orf95, SOX15, SPATA2L, FHIP2A, CACFD1, H1-10, UBXN1, MAZ, RHOD, PPP1R35, EPOP, AKT1S1, NDUFAB1, CDCP1, JMJD8, ADAMTS2, OGFOD3, LMF1, KPNA3, ANAPC11, RANBP2, ITPKC, PTMS, HLA-A, HSPA4L, TMCC2, CHST7, ZNF581, RNH1, SLC10A3, ZNF469, SLC25A29, SLC16A3, KPNA5, ADRM1, F10, LRRC45, AJM1, FAHD2B, TRIOBP, COX6B1, FNIP1, SURF1, CDC34, PRRX2, PSMB9, ADAMTS15, CHORDC1, APC, MST1, PDLIM7, RPL24, TNFRSF12A, SCYL2, CTSD, EEF1D, COX7B, SLC38A10, ZBTB32, KNL1, ZFYVE16, PLXND1, LCORL, SF3A2, SCN1B, CNN2, CRYBG3, ZNF517, HSF4, YJU2B, TNFRSF8, HNRNPA0, ARHGEF19, LENG1, RHOF, CXADR, RPL19, EIF5A2, S100A6, THAP3, LAMTOR4, MBD3, MAP2K2, ATP6V0B, BAZ1A, SYDE1, DCXR, CRELD2, HSPA13, TLE5, DDRGK1, EPHB4, IFITM3, NDUFS5, RGS19, LOC122513141, ZNF580, BCAS4, ORAI2, DDX60L, STOML1, PIGA, NDUFC2, DPP7, UBR1, AGRN, SLITRK6, WNT11, PHIP, NRIP1, ZNF430, POP7, MYL9, FIGN, GEN1, STK32C, NOP10, RPS21, NCAPG, HIP1R, BDP1, RPS26, TBCC, BCL2L12, PYROXD1, ATP5ME, CRIP1, LAMA5, MED19, HAPLN3, CEP120, MIF, RGPD6, STAP2, EME2, TCEA2, TFPI2, ACSL4, ACP3, HES7, CPTP, PET100, LRRCC1, TMEM256, ATP5MJ, MACROD1, KIAA1614, ZNF714, CCNE2, RPS23, GSN, NEDD8, PLOD2, CHCHD5, UBB, SSR4, SNCA, THAP9, H2AX, LPAR3, RPL36A, ASCC3, SURF2, DBNL, FOXC2, ZNF492, SHOC2, CD2BP2, TNFSF12, ALKBH6, LTN1, ZNF724, AVPI1, EEA1, KLF12, TIMM8B, IRF2BPL, ASL, USP16, LHFPL5, DDX49, TF, HSPH1, ZBTB41, NACAD, NDN, ZFTRAF1, RASSF7, SMC4, WDR83, NDUFA3, CAVIN3, SH3BP1, FMNL2, RAVER1, HIF1A, RGPD8, PDLIM2, UBE4A, ATAD3A, ATG101, CORO7-PAM16, UBALD2, GNA13, CDKN2A, LOXL1, CFAP97, COMTD1, PTGES2, GATD1, CDK2AP2, PMS1, SNCG, PRX, PNKD, TRAPPC6A, PPP4R4, MPND, TSPAN4, DMWD, ANAPC2, MDK, NAGK, ARHGAP39, PHETA1, B3GNT9, HES6, COL18A1, CHD1, RPL18, SLC22A17, GJC2, SIX5, ZNF267, RPS29, MICOS10, BMI1, ZNF721, SELENBP1, MGAT5B, OXLD1, MAP3K6, TTC21B, F2RL1, SDF4, ZNF888, SAMD14, GMFB, ALKBH2, ESS2, ATAD2B, MIEF2, ERO1A, BRMS1, IL13RA2, BARX1, MAPK8IP3, SLC4A2, TCEAL3, ARPC1B, ID1, KIF27, KLHL25, TPRN, TXNDC16, CSNK1G2, PAXX, PHB2, MAP9, ACOT2, TYMP, MTCP1, ZNF804A, SERF2, LZTS2, OSBPL8, CEP152, FER, PEMT, DLX2, TOR4A, BOK, RP2, PLA2G6, TTLL7, CARHSP1, SIVA1, ANK1, HAGHL, ARHGDIA, RPS10, PLAAT2, THOP1, NGF, ABHD14A, SLC38A2, ARSA, ADM2, WDR74, TRMT2A, WASHC4, ARFRP1, ZNF446, ABHD17C, TSPAN11, CNPY2, TAF4B, JMJD7-PLA2G4B, ATAD2, MRPL54, ARAP1, MAP1LC3A, ATP8A1, TSSC4, TP53I13, TRIR, NUDT1, DICER1, RGS3, EXOC5, NOL3, ESCO2, PDS5A, AKAP11, NOC4L, NR1H2, CRACR2B, RAB43, SPOPL, ZBTB42, PRR7, CEP55, MOB1B, RPL21, ANKRD26, CNOT12, PAQR3, PLCXD3, LRCH2, LAMTOR5, MCTP1, TBKBP1, THOC6, LRRC58, MMS22L, SERPINH1, ZMYM1, KRT10, LOC127814297, CCDC88A, PDF, NTHL1, REXO1, PLAC9, DXO, USP35, CEP170, SLX1A, POLR2E, TENT5B, QPRT, RPL7A, CASD1, THTPA, EVL, SACS, SERTAD1, SGSM3, EXD3, TAPBPL, EVI2B, MALT1, LGI1, SDR39U1, ARHGAP23, CIMAP1B, ANO8, ARF5, AKAP6, HDHD3, PTCD1, RAB11B, GMIP, SPSB3, PIN4, CENPB, RPS16, MAP2K7, RILP, HLA-B, ZNF845, RAD17, APRT, TADA3, BICRA, COQ4, ZNF444, U2AF2, PLCB4, TXK, SYCP2, MIER3, CTDSPL2, QSER1, MASTL, CHPF, PLIN3, PAFAH1B3, SMCHD1, SENP7, TREX2, COL26A1, CUL4B, DCTPP1, MC1R, GSTP1, TBXA2R, BRWD1, BBLN, C12orf57, FIS1, RGMA, IFI27L1, TMEM265, MAMSTR, CSDC2, ELN, INPP5E, PNMA6A, ANKRD12, MMD, ZNF93, SWI5, CHTF18, MRC2, DEPDC1, INPP4B, PRRG4, FSD1, LSM6, DHRS4, RNF113A, SPAG7, MYSM1, ADAMTS14, TMEM121, PROB1, CEP295, SOCS3, ATP5MG, ADAMTS13, JPT1, SEC24B, MORC3, GNPTG, EBI3, COL9A3, FAM171A2, PTPN22, CLOCK, CCDC86, KIF14, ZNF280C, RALGAPA1, CTU2, MGAT3, ADGRL2, CLEC11A, IGFBP6, SHARPIN, MLLT1, BASP1, FAM53A, NEMF, CLCN7, MTLN, P2RY6, UQCRH, ENKD1, SPACA6, MEGF8, NDUFC1, ZNF503, ZNF668, LATS1, PTGIS, RAB40C, NMRAL1, CD151, TRMT112, LONP1, SH3TC1, HACL2, CBX8, TYSND1, MTCL1, MAN1C1, SCAMP4, CASTOR1, BRCA2, CPLANE1, PANK3, NDUFB11, CTSF, HAUS6, ZNF441, CYB5D2, ELFN1, NEK7, MYO15B, MED16, HES1, IPMK, TSPAN10, MRPL12, TAOK2, TBC1D2, MPG, PLK4, PRDX5, RRP1, NHERF1, PTOV1, CDPF1, C19orf25, LOC102724594, CCDC8, SLC2A8, POLR3H, BLTP3B, FNDC11, E2F7, SPTBN5, ZNF74, SEMA3A, CCDC40, PARP15, WTIP, C1orf35, FAM241A, ZMYM2, NENF, HSPB1, SLC52A2, PSMD9, WDR81, PTGIR, ADGRA2, MANEA, OMD, AHI1, SCNN1D, G6PD, ARHGEF10L, EFNB1, SPNS1, PHGDH, SMC2, EPHB3, FSIP2, NDC1, CCDC85B, MTBP, ZBTB22, FAIM2, CBX4, OCEL1, ZNF28, C3, VASP, TKFC, MMP13, AURKAIP1, TRIP11, ARHGAP45
